Paper: PMC10104878 (part 45 of 99)
Source: Rummagene, which extracts columns of genes from supplementary tables. Genes are given as human symbols even where the study used another organism, and not in the table's order.

Column: 41419_2023_5788_MOESM3_ESM.txt--Unnamed_203
Caption: on five independent GBM expression datasets for all the human TFs [33] (Supplementary Table **S2**)  Supplementary Table S2
Genes (639): EDN3 NUP58 S100A5 TSBP1 PDCD1 ACADS ROR2 TBX1 SMARCC1 NME4 COX6B2 FGD2 SLC22A11 HOOK3 SF3B1 SMYD5 RAX LCE1A GUF1 CYP2A7 USP4 FAM114A2 SS18L1 NUP62 TNFRSF14 EIF2B4 ABTB3 NXT1 CRB1 UBA2 CTDP1 DRD4 ZKSCAN1 ZNF239 NIPBL PCDH18 LCP1 DCTPP1 NEK4 MACROH2A2 TFCP2L1 ALS2CL SSR4 MYL11 ZBTB7A CENPV PRKAA2 SERPINH1 DPH2 AVPI1 RPL4 ZNF175 PACSIN1 LILRB5 RBM4B ZSCAN32 TCP11 OSGIN1 ZNF74 MYC VGLL1 MRPL54 PTPRC LRRN4CL AURKC PCDHB11 OR4D1 CRYGA PRKAB2 PHACTR3 LSM14B TBX19 RPS15A KRT76 GRK1 CHRNB4 DNA2 USP1 DOT1L OTUD5 GAK MACF1 WNT6 RO60 ATP12A VRK1 SNTB2 PRPF6 ATF6B SQOR VSTM2L H2AX FCAR KDELR3 PPP2R5A NCOA1 MICU2 ATP6V1B2 FKBP11 NR2F6 IVL PITX1 ALYREF CTSA SNX21 NBPF10 NLRX1 CCSAP KCTD7 CNOT3 RPS6KA1 CYP2D6 TCF12 DUSP3 DMTF1 ZNF566 ZCCHC10 POU2AF2 SLC5A2 DMBT1 ZNF766 SMARCA4 TOX4 SMC3 PHIP NCDN LRRC75B TEX11 GMEB2 CD79B ALOX5 EEIG2 CD200R1 TNFRSF12A MMP16 ADGRB1 NTHL1 CIMAP1A TDRD6 RPF2 SRC CRK COLGALT1 ZC3H12B RBM5 HNRNPU MCM6 MRAP2 ZBTB44 MED6 NRROS VSIG4 MYO19 SLC34A3 PPP5C HES6 TMEFF1 ITGB6 ECH1 VEZF1 RRAGC PHF20L1 NSMCE4A DBNL METTL13 PLEK RPUSD4 COL26A1 GALC GRIN1 AXIN1 ZNF609 CFTR BEST4 SAMD4B ZNF260 OTUD7A NCAM1 ZNF354A SH3RF1 RFC1 HELB ZKSCAN8 METTL9 SLC9A3 SCPEP1 MAP3K11 FGF10 AGPS NCR1 COMMD5 ZNF212 PWWP3B IER5 CEP57 PRRG1 KRT14 PROKR2 KLHDC9 MFN2 SERPINB6 CCK DIRAS3 LCT QSOX2 RPS17 AFP E2F8 DBR1 FKBP8 LDAH MLANA DDX1 URGCP ADAMTS5 MICOS10 AKAP10 MTHFR TNMD FEV LY9 C6orf89 SYNJ1 ASF1A PSMA7 UEVLD XKR4 ZNF526 ASB12 AURKA ATP1A3 KRT6B NAE1 ZNF582 NECTIN2 PGLYRP3 RDH16 RARA UGT3A1 TAPT1 AMZ1 GJA8 PTPRU SLC38A3 BSND LARGE1 NDEL1 MTPAP JARID2 BIRC3 FAM171B CUX1 ZNF765 SVEP1 VIL1 FANCE PTX3 VPS33A TNXB RIC3 ADD3 TNNC1 LPO CALU KMT5C MB FCER2 LAMP1 UROS SPACDR GGT5 GIMAP4 GRHL3 TPP2 RBMS1 EXOSC5 SHPRH GPR107 EDC4 TAS1R1 MPZL2 AARS1 SOBP CALCA PTGDR2 ADGRG3 EDEM2 F12 NINJ2 SLC1A3 ZFHX4 LRRFIP2 JPH3 KLK14 PLEKHH3 GP2 LCN1 NRXN3 C20orf96 LIN7A CEACAM1 CYP4A11 ANXA1 DECR1 ZNF771 FZR1 DDIAS ITSN2 STKLD1 CHN2 SCG3 ZAN FUCA2 PLLP CTNNB1 MAT2A CCT6A TP73 ATP6V1G3 FAM47B MYT1 ZNF148 TRIM10 MS4A14 OR1A1 CD164 DHX40 PPP1R18 GRK2 BMF OR3A2 RNF121 SBF1 SOD2 DHFR2 GDF5 WAPL CCND2 PAF1 AKIRIN2 MGST1 DNAH3 DPP10 HDAC11 ESRP2 SULT1A1 PRPF19 FLT4 EDDM3A IER2 LYLDT1 ATP13A4 POMT2 SFRP4 ORM1 ZFP14 SIPA1L2 BLVRB SCAMP4 RRAS2 GNPAT KDM4B PKP3 HOXD4 A1CF ADGRF3 TAF8 BTN3A1 SACM1L FLT3 MSN TSPO2 PSMD12 CLMP CD69 SLC25A21 CTF1 GYS1 DNAJC16 SPATA4 SALL1 KRT86 GSK3A CHST3 KDM5B LGALS1 ACTL8 PRP4K PLA2G15 ARTN MAS1L SUN5 SETD3 USP11 PRICKLE3 NRAP PCGF3 C2orf81 GTF3C4 SF3B2 FGFR3 SPTBN2 PIK3R1 GID4 RFC3 LIMCH1 SPDEF VN1R1 ZNF7 VEGFA SMC5 NNMT SCYL1 EHMT1 NUP160 RFX1 TMCO1 USP8 PARP10 ZFR EPN3 ALDOB FOXN2 CDC42BPA IL17RE S100A4 HJURP ASB3 TXLNA CDK5R1 MUC5B ZNF449 NAA50 HTRA4 ST3GAL4 SLC39A13 ZNF562 RHAG TACR1 ACTMAP NXPH4 ZNF572 RPL36 KRI1 DCAF13 BMP2 IAPP CDH8 GPX8 PRX UBP1 DRG2 NCOA6 MORN1 CILK1 SEC31B TCEA3 POU6F1 THSD7A SERPINB7 LTK MYOC ZNF334 NDUFB11 INSL6 RAB17 SYTL2 FGF16 DNAJB5 BFSP2 LOXL1 IL12RB2 DCXR PIGR KIAA1586 SLC16A8 MAPRE3 AK9 ZNF776 GLRA2 VPS13D ST13 RPL14 JAK2 FPGS ZKSCAN5 MGAT3 SKIC2 HK1 GJB5 HDHD3 RBBP5 KIF26A SOX8 SLC26A1 MDC1 CRYGS FBXL18 TGFBRAP1 TMEM51 RMP64 PHETA1 KDM4A RANBP17 PCMT1 STAT5B DCX CDKL5 EDEM3 MICB SEC61A1 CXCL5 LAIR1 SPX USP49 ZNF462 MEF2B ZNF569 RNF32 UBQLN4 SPATS1 NKTR LIFR PLPP5 FUT2 PHF14 THBS1 KCNJ5 POLL ZNF555 ZC3H7B CACFD1 SNCAIP SSR3 LBX1 RPS6KL1 HNRNPAB HEXB MYH13 HSP90B1 TSPOAP1 SLITRK5 TCOF1 SOS2 SPTB IFNA6 CYB5R2 CCM2 PPM1J PTCH2 MMAB GNL1 UBE2E1 E2F5 FUT1 RGS19 RPAP2 ASIC1 ZKSCAN2 HS6ST3 POLR1C BBX L3MBTL1 STC2 ELOB MBTPS2 LCOR MSL1 PPP1R12C COL16A1 PPP1R9A HNRNPD SLC22A14 PDCD7 DTL GPR21 RPL37 IGFBP2 TREML1 SLC52A2 SH2D1A ITGA2B ECT2 ANO8 HSD3B1 TRIM2 KRT25 BCS1L S100A13 CRTC1 PLIN5 SMOC1 ARHGEF39 EPB41L5 SLC28A2 UBE2B CASP2 KANK1 IL12A PWWP2B CIB4 C8G ATP6V0A2 RHBDD1 HLCS PDE2A PRND NR2F2 BNIP3L RNASE3 STH ADIPOR1 TCL1A DMRTA2 TEX13A LENEP APOBEC3G PURA C5orf47 TPSD1 STARD5 FCHSD2 RSL1D1 PBDC1 PNPLA6 PRKACA LGI3 RHEB LELP1 KRT34 CLIP1 NBPF3 ZGPAT MTFR1 ZC4H2 TBX4 MZF1 SSBP3 TRMU

Column: 41419_2023_5788_MOESM3_ESM.txt--Unnamed_204
Caption: on five independent GBM expression datasets for all the human TFs [33] (Supplementary Table **S2**)  Supplementary Table S2
Genes (640): COQ4 RBP1 CARF GNAS ING5 SARDH SET ZNF706 SHC2 PCMTD2 USP20 ZNF117 NPDC1 SPOCD1 ZNF768 DISP3 MGAT5 TSPO SPATA31G1 RCE1 TSPAN6 SUCLG2 ACY1 NXPE4 RSF1 ADRB3 RNF139 TEX13A NOC2L ANKMY2 SPATA25 CD46 THG1L GABARAPL1 TLX2 SCP2D1 DPY19L1 DOCK3 PLIN3 C19orf53 C8A S100A6 RAVER2 KNTC1 PTPRCAP RPN1 MECOM ZNF512B CNRIP1 PAFAH1B1 DSTYK C14orf180 B4GALNT3 MED13 HBP1 ATP10A RHOG MPHOSPH9 ZNF614 GATA1 ADGRB1 ST3GAL1 LTBP2 PLXDC2 WRAP53 GAA TMEM190 CPNE3 COX5B SDR39U1 CEACAM3 VWA3A CCDC33 RASAL2 GSS LCA5 SLC27A2 SNTB2 ALDOA SLC22A17 CYP1A2 WIPI1 ENAH PALS1 OSGIN1 ALPI LTA PRKD1 CARD16 LNPEP SUZ12 THADA THAP2 ANGEL2 KCNH4 IL6ST TMEM121B EHD2 UCKL1 ZNF569 ZNF532 HRH1 DLX4 NIPBL NAT8 MYO10 P2RX6 CEACAM1 PIN4 UPF1 BASP1 RAB8B USP10 PLEC PLEKHA6 ITGB3 CAPNS1 COG2 LRP3 SPINK5 KLHL17 DUSP11 PCDH9 SUPV3L1 SLN SKA3 DDAH1 KCNV2 TRIM33 TSSK3 MSH2 CCDC178 CEP76 TRIM17 IGL SLITRK1 DEPDC1 RPL3 NASP MUC5B SERPINA6 SRPX2 GRINA CDHR5 GPATCH4 LILRA5 RHO ILK PGRMC1 HMG20B H1-8 EIF2B1 MRPS14 UQCRFS1 RBBP8NL QKI ECT2 RAB1B CEP68 PARD6G RBPJL C8orf76 OSCP1 MS4A7 OTOF ZNRF4 PRKACA MAPK8IP3 RALB RNPS1 PHF21B ZNF408 SP3 GUCY2D PSMD12 CLDND1 IMMP1L FCHO1 MFN1 PTH2R EPB41L1 PTPN12 PLAAT4 ACTMAP IDUA RPS6KB2 POM121L2 LOX FRY HPCA SF3B2 MTRF1L IDI1 UBE2J1 TMEM234 SAG OR51B5 PPP1R17 GPN2 PRR14 SMOX TMEM186 PFKFB2 RDH13 DNHD1 PIGQ BOD1L1 TIMELESS ZSCAN21 HSPD1 GLYCTK MYL2 USP14 HSPA4L TEDC2 LCK TTC31 YIPF2 B4GALNT4 TASOR2 PKN2 HDGFL3 MTNR1B IGFALS INSRR DR1 NAP1L3 SCAF1 OSM PPP2R1B KCNK5 PITX3 MTA2 TGOLN2 DAPK3 APOBEC3G EML2 FSHR BCL2L10 CNTFR CIMIP1 P2RY4 SLAMF6 ADAM9 PLCH1 TEX261 TERF2 ZNF605 DBF4B HAAO TBC1D8B SSTR2 PIK3C3 RSL1D1 UPP1 EFNA5 NNMT HIC2 ZNF134 PGLYRP1 TMEM62 ZNF184 GRM4 E2F5 TRD GABRA6 PIGO KCND2 TMEM218 RXFP2 EML3 SLC33A2 SPMIP4 OR2H1 SPC24 PHF8 VAC14 DCUN1D3 SQOR MINPP1 NCK1 DEFA4 P2RX2 ELAVL1 HYDIN DHTKD1 UBE2O MUSK SLC12A7 ACOT11 LAPTM4A PTGDR PDLIM7 TIPRL ELP3 RCOR1 PLP2 ACAA2 NAA16 NVL IQGAP1 KCNT2 FANCI ZNF669 ANXA5 TSC22D1 RAX MYBPC2 POLQ LRCH2 DYRK1B TP63 ARMH4 MYLIP SUOX PLOD1 ZNF227 EIF4G3 CRHBP CRHR2 TMEM115 NRDC NFIA RRP12 NDUFAF7 RC3H2 MRE11 ACTL6A UVRAG MLNR POU6F1 SCAMP4 MET DPP8 TMEM222 TPR C2CD2 NOP16 CLSTN3 BIRC5 CSMD2 ARAP3 RPS24 MMP11 CRX LCP2 OTUB1 BRSK2 NOS1 TMEM132A LRCH4 FAN1 NPAT ZNF581 ANKRD31 SHCBP1 OSGEPL1 KLK13 PRRC2C KSR1 ITIH1 FANCE LLGL1 ALB MTMR2 HCN3 CTDP1 OSBPL7 GARNL3 CCDC93 FTSJ1 SNRPN GNPTG MSL1 PCGF2 AK9 SYF2 ADAM7 GNB3 NSMAF RIPK4 KALRN EPHB3 TTF1 PPP4C N4BP1 GFI1B SYNJ2 DBT LETM2 CHURC1 SH3GL1 ZDHHC5 CALCR KRT23 DHX29 MAP4K1 TBC1D31 PLEKHO2 ERVW-1 RICTOR RHOBTB1 CPNE7 FCGR2B ZNF280B ABCD1 ANKRD28 ENPP4 CACNA1I AFDN PPP1R2C GFRA3 ZDHHC4 MAST4 CILK1 SLC45A2 MTRES1 PRKCI AGXT TRIM22 CFAP46 KAT2B CXCL9 UGDH GDPD3 OVGP1 KLHDC1 ZC3HC1 NUP43 SLC5A5 MARCKSL1 FAM110B AKNA RUNX1 AVPR1B R3HDM4 PRPSAP2 PSG3 XRCC5 QNG1 JAKMIP2 JAG1 SCAMP1 NFRKB IL5RA GIGYF2 PRSS2 XRN2 TGM3 NKAIN4 UBE2D2 KLHL31 DYNLT2 SSU72 NAGK MLN EED GALNT1 TELO2 TCF4 TAC1 KCNA1 CSNK1G1 GRSF1 CEACAM7 CDC42SE2 MSL2 TULP1 ZBTB7B LYG1 ALPG LILRB2 ZBTB5 SECISBP2 CEP95 LMTK3 DNAI1 CYP4B1 RNF151 ALOX5 TRIP11 ADRB1 SOX4 MEX3D GSTM4 XPO7 PGLS TRPM4 FAM8A1 NEU3 ZSCAN9 FOXO1 PLIN2 CXCL5 DNAAF5 RBP3 PDIK1L SCPEP1 MGAT3 OGT PPEF1 NCR2 WDR86 TYK2 FGF18 ELOC AK2 SLC2A5 CLN3 NFKBID DNA2 GPR108 TMEM45B HAS2 ELF2 CMTM5 DDX43 MYH9 ZSWIM6 ALOX12B GABBR2 CNPPD1 PSMB4 VPS13B CCNB1IP1 ASIC1 SUN5 LRP4 ZCCHC12 GRID1 FANCD2OS THRA KLHL28 GLYAT B3GNT4 KIFC2 UPF3A A2M GUF1 LYRM2 SLC1A1 ORAI2 PSD3 LRP5 MYH14 FUT3 GNB1L XPO6 ZBTB33 CXCL12 CHRNG C10orf95 PRM2 SIK2 CAMK2B FN3K NFKB2 CLDN12 HSD3B2 GORAB PATZ1 HTATSF1 CHRNA4 TENT5A MCM7 ZNF445 PDE6C ABCD4 ARHGDIB EFNA1 IRAK2 NMNAT3 WLS GRWD1 CBS GGCT MXD3 ST6GALNAC1 MME GPR65 TBL1X LMF2 RIMKLB RUSF1 EVI2B DNAH1 SLC25A11 CEP44 AMHR2 ENTPD6 PLK3 CTNND1 CCNT2 CPB2 SAMM50 MLLT6 PC CADM2 DUX1 ZFPM1 ZNF563 CAMK1D RUVBL2 SNAPC5 IL37 ABHD16B SPNS3 PGK2 JRKL EBPL MIS12 IFT122 FERMT2 DCAF1 STEAP3 GDF15 COL11A2 SENP7 STAB1 KRTAP11-1 USP22 TAPT1 AMN KRTAP1-5 RDH12 ZNF81 PKP1 FGB E2F3 SEMA3D PRRG2 GPR50 EPS8L3 OBSCN HOXB9 XDH NDUFA8 KCNIP3 KLHL2 LUZP4

Column: 41419_2023_5788_MOESM3_ESM.txt--Unnamed_205
Caption: on five independent GBM expression datasets for all the human TFs [33] (Supplementary Table **S2**)  Supplementary Table S2
Genes (636): SCUBE1 SACK1C ATOH8 ADRA2C TEX13A CNTN2 AKR1A1 APOM GIN1 CTDNEP1 RMI1 ORC4 CIB2 NT5DC2 CNOT10 LRCH4 LIPJ TEKTL1 EMILIN2 MGA MS4A7 RPS6KA1 GRIN2B RCE1 FAM110D USP15 SENP8 SDC2 CBLB KCTD12 ACP3 ZNF341 TMEM207 ZNF488 AHCY MS4A6E VARS1 ZNF14 SLC26A2 NHERF4 EEF1E1 ALOX12B YEATS4 TEAD2 RHBDD2 EPO RPAP1 BEX1 GZMM MYL11 NPAT BRF2 EML3 C1orf116 CHRND ABCD4 ZFP36L1 IDH3G B3GNT3 OR52A1 DNAJC27 CCT8 PKP3 GPX8 HMGCS2 CLK4 RARA POU3F3 GDF3 MEF2B RICTOR ESRP2 KCNK12 GFRA3 CLGN OR10C1 CUL3 ARHGAP6 LTC4S GALR3 DDIAS SELL NYX GATA2 HTATSF1 CDK19 ATP5MF LCT CLCN3 PPP1R3F CST11 RAC3 GSK3A SPATA3 MAST1 DNASE1L3 GPR17 CCDC7 TONSL ENTPD4 ABCA1 RALY PHRF1 TFAP4 PRPH2 SPSB3 SPATA7 CSNK1G1 MAML2 PLEKHH3 UCN CYP11B1 ABCC6 ITGA10 PRMT5 ASF1B MAML1 SYNE2 PDCD7 RHEBL1 MRNIP DHX57 KRT72 TRIM25 SUGP1 PDIK1L DNA2 HCK CNOT9 KLF16 PRDM9 DDX21 ABCA5 ZP2 UCK2 RFTN2 CEACAM7 SPINT1 PRSS22 SECISBP2 TMEM243 MVK RASA3 BNIP3L BMP4 DEFA4 BORCS6 TBX2 NUP88 VPS13D POLR3F FLYWCH1 SLC30A8 MATK WBP2 DAPK3 C1orf35 SLC5A5 INPP5F PHLDB1 INA TPSG1 ITIH3 TGM3 TMEM214 SNX8 ZNF646 SOX11 RETN DUSP9 DXO CMTM6 TAF1C ATG10 MCL1 GNL1 PNCK LRRFIP1 ILK TLE4 NDRG3 P2RY11 PHKB LRTM1 TSSK3 HTRA4 KLHL17 ADISSP NELFA CAMK4 DNTTIP2 NUDCD1 FAM20A COPZ1 OTOR MUC5B GOLM1 FOXA2 PCTP SMAD5 RBFA FOXJ3 PATE1 ERCC1 SCRIB HSD17B1 THOC2 SPMAP2 ACTN4 PPTC7 SRC PDLIM3 RNF148 RFX7 SLC38A10 ZNF827 VWA5A BTBD2 DPM1 MBD5 ZBTB6 DUSP5 COX20 UBXN4 GTPBP10 RPS6KA6 LTA ZNF207 LMBR1 SMS CDC42 APPL1 PRRT1 BLTP2 ZNF445 NIT2 ATP7A ALDH9A1 FCER1G PRXL2C DAG1 DOHH INKA1 NCAPG AHSP P2RY2 ZNF580 ITGA5 MYO1E ZNF540 SLC6A9 GRHL3 SOAT1 DMPK ZNF627 CACTIN CTNNA1 IL1RAP RGS16 CMKLR1 HPS6 DNAJC5G ZNF202 SLC4A9 SPOPL PSG9 ZAN ST6GAL2 KLF14 CITED2 KCNA2 NBN RHAG BLZF1 MAGEC2 ZNF48 TRIM40 TBCC TRIM42 CACNG2 GPR63 CEP164 DIPK1B CLCN7 CCNG2 API5 LGI2 DUOXA2 ZNF574 CDH22 ADGRB3 TMSB10 BCL7B PIGU MYO9B RXFP3 C10orf95 MAP4K1 PANK1 SERTAD3 KLK12 PCDHGA7 KCNA5 GEMIN7 AFF1 PGM2 ZNRF4 BIRC5 RBM25 ENKUR RUBCN SPX FOXE1 PLRG1 CSTF2 DCAF8 SCAP GJB4 KPNA6 GPR37L1 SMARCB1 MTMR1 SENP6 DNAJC22 ARFGAP1 APEX2 LY9 CARMIL2 PARP16 PIAS4 PROS1 OPRM1 ZNF169 SPRR1B ROR1 AAR2 ZNF577 SLC19A2 PADI4 TCEAL2 EMC6 MPDZ NRDC MLN ALKBH8 PAOX CHCT1 FXYD3 HIPK4 FAM186B DDX3X ZNF112 C8A SHC3 RC3H2 PTOV1 CSMD3 ELF3 CAPN9 ZNF623 RABGAP1L GJB3 SLC25A36 PML PRKCSH ANKH MT1HL1 TGM1 RRM1 TGIF2 TSPO2 PAX3 HOOK1 ARHGEF4 SHC2 ZFP37 ITGB3 COL4A4 FBXO38 PAF1 IL6ST TET2 KDM4D SPACA1 POLR1B HOXC5 PJA1 NSL1 CREBBP CHIA TOMM22 SPPL2A GIPR DISP3 HENMT1 MRS2 HOXB3 SLC8A3 NDST2 MAPK3 KLK11 TEAD1 ABHD17B BAIAP3 FUT6 CAV3 CCDC70 MBIP RDH11 ARNT SRGN GALE BNIPL HNRNPA1 RAX SLAMF8 SMOC1 SAMD1 CCDC15 MATN1 DIP2C U2AF2 MGRN1 NOX4 RFESD PTMS CTSK ZFR2 KDM4B PRSS21 ZNF506 HASPIN TTR SPAST MYO7B BCL2L11 GLCCI1 RALGAPA1 TAF11 INPP5A MPL UPF2 RFTN1 CRLF2 LONP1 RCN1 PRRG3 CAMTA1 ING3 SELENBP1 FOXD1 SLC38A9 ASH1L GLS NCR1 RNF112 ARHGAP1 TSPYL1 DALRD3 PRKD2 PPM1G LENG8 PRICKLE3 KIFC3 SH2D4A TP53BP2 ELOVL6 KCNV1 ACRV1 KLHL28 BCLAF1 PCCA DEPDC1B ZNF682 NUP50 QSER1 SCD CCDC17 SAMD10 MR1 PHLPP2 DTNB TJP3 TAS2R10 PHYKPL ZNF43 SCAMP4 HPRT1 PNPLA2 SMC3 CTRB2 GSG1 FBXO4 LCE3E HHIPL2 IQGAP1 SARM1 WASHC4 TASOR2 ARHGAP26 SERPINI1 EXO5 IK PHF2 KIR2DL4 RBP1 COBLL1 STEAP3 DND1 SMCO4 VTN HCST BCAT1 RTKN2 KCNK1 ZNF45 ARSB TBL1Y TAPBPL SOX6 SLC26A1 EPN3 ACAD8 GJA1 EFS TSTD2 ANP32A CKAP2 MAPK1IP1L DNAI7 TMEM95 RADIL TPGS2 SMIM8 ZBTB41 CCNB1 TMEM259 ATP7B KRT34 GNG7 ARHGAP33 MRPL3 FOXB1 CHSY1 RNF24 ZNF205 NEU3 PSPC1 KLK5 TPM2 IL25 RB1 ZNF615 CD19 WDR62 PFN1 MID1 DPPA5 MYO19 FKBP5 NCAPH2 HM13 PPARGC1A CA13 SERPINB1 CLPP ZBTB35 LRP10 EBF4 GDF9 C20orf141 SERPINA4 FUT7 NOC2L FN3K PRKDC CTDSPL2 GTF3C1 YJU2B RSPH6A FGF23 PRPF40B ARL4C MCCC2 ALCAM STMP1 MFNG FGB HTR1A ERCC3 LGALS8 ZBTB33 GABRB2 PARM1 LHX5 MPG SSTR3 TRPC5 HAAO AZIN1 CHD1L KPTN NUTM1 WFIKKN2 GINS2 TRIAP1 ITIH2 NVL C5orf34 NPR2 DVL2 ACTN3 LRG1 INSL5 CDH17 LRRC25 CHURC1 TAGLN2 TTLL11 CPO ZNF785 KTN1 ITPRIPL1 DNAJC12 ZNF146 KLK14 ZNF333 GPR135 TWF1 LRRC3 UPK1A MUC3B PUS7 HSPA6 NPPA TMEM218

Column: 41419_2023_5788_MOESM3_ESM.txt--Unnamed_206
Caption: on five independent GBM expression datasets for all the human TFs [33] (Supplementary Table **S2**)  Supplementary Table S2
Genes (649): ODC1 KIF26B HDGF ACTA2 CDK7 SOX21 GNAI2 ALLC HDLBP DNM3 ERAP1 ADAMTS7 CMTM6 ALDOC METTL3 ADGRG2 B4GALT1 HMGA1 RNFT2 FGF2 KMT5B HSF4 KRTAP4-2 ZNF100 FNIP1 HSPB7 ANKLE2 LMF2 PRDM9 FGF6 GPA33 GEMIN4 SLC35F2 PARS2 ABHD13 MYO10 NF1 FBXL7 SCRIB SELENOT IL1RAPL2 ZNF200 GCKR TAMALIN HDAC4 ZSCAN2 ZSWIM9 KLHL26 KRTAP4-6 CUL4A SNX33 SPINK1 N4BP2L2 RIMS2 HCFC1R1 DDX56 DNAJC10 ITPR3 DNPH1 DYRK1A MLN RBP3 ALPP PRXL2C TRAF4 HOXA1 COPA L2HGDH GPR161 TMCC1 TPRX1 TMEM218 APOBEC3G RHOD XYLT1 TRERF1 KLF12 MUS81 MEAK7 TBKBP1 NUP58 CDHR5 HS2ST1 HBB CLIC1 PFAS SCIN CAPN2 CEP162 XRCC3 NRL TPRKB BARX2 GNL3L GRIN2D MED15 GMPR CCL1 OFD1 HTR1B VWA8 KDM6A POLH EMILIN1 SLC39A8 SNTB1 WDTC1 RCOR2 RASA2 FAM181B EML2 CYTH4 PAIP1 LRRC27 FGF18 LIPF CNOT3 SLC66A1 TOM1L1 CTR9 BRI3 PLPP5 PLIN5 FAM117B LDB3 LTK OR7A17 ANAPC11 TSHR MED9 IMPA1 ZNF763 POU1F1 PM20D2 PNLIPRP2 ZNF184 PPIG SPATA16 CLDND2 KCTD13 ERBB3 PCNP SPAG11B ATF3 TMEM64 MECOM ST8SIA2 GDPD5 PMFBP1 MOAP1 ABCC5 PCDHA10 RAVER1 DET1 ZNF571 DLG5 C10orf67 TRIM29 GNAL GPR31 FCER1G YJU2 TOR1AIP1 SERPINB2 WDR72 MTCL2 PBOV1 HOXB5 DHX15 BAAT B3GALT5 PERM1 FGF5 GABRQ LPGAT1 HAP1 IGF2BP1 SLC6A4 MBOAT2 CD80 GNLY TMEM59L BORCS6 PGBD1 CYP1B1 GDAP1L1 MCUB R3HDM4 IQCF1 PRSS3 NAT8 BFSP2 ALMS1 RHBDL1 MED21 UPF3A RMND5A KASH5 KRI1 SETD6 GHRH LYPLA2 ZBED8L OSGEPL1 ZNF287 TLN2 DEFB121 CCND2 FAM222A OSBPL3 ERCC6 HIC1 ZFP30 MTSS1 KCNA3 ZNF365 TMBIM6 PLA2G2D DYNC1I2 ZMIZ1 MS4A12 ZNF662 FLT4 MGST2 TRMT112 KLF15 DND1 CCDC174 STRN4 GGT1 NUDCD1 GOLGA8A HTR3C UPF1 SLC49A3 KIF21B TUBA4A PROX1 PDZD8 MASP2 DDX28 SMARCD2 WDR13 SEC11A CLDN18 CCNT1 RTL8A SGCB PRKDC PTPN11 RAD23B TBC1D14 BHLHE23 GORAB ARF5 PI4K2B SYNGR4 SDCBP2 PBRM1 CAPZB FUT5 FAM163A HIPK3 DNAJC3 ZNF229 CERS2 NUCB1 ZBTB7B CEP78 ACSS3 CDV3 ZMYND11 PRSS23 VAMP4 EPB41L4A LDB1 OTOF GRM6 CNRIP1 TMEM222 FBXW2 GFRA3 HOXC10 KCNA10 NAA35 AIG1 CCNB1IP1 CFDP1 DAB1 EIF3L TNFSF12 TREML2 GABPB1 NRAP TOPORS PPP2R5A TMBIM1 FMO3 NUMBL PNISR TSPYL4 GPC2 ART5 PITPNM2 TRAF2 C1QC MED16 RUNX1 MUC5AC SMTN RGS12 NEXMIF MRPS10 ZNF74 FHOD1 PIP4K2A SART1 FOXP3 ZNF500 SLC35A3 MORF4L1 NCR2 ADAD2 FAM3D THAP12 PTPRK NFYC UAP1L1 SLC6A12 PLCH1 HLA-DMA XRRA1 TMCO4 MXRA8 SKAP2 GABRP CSPG5 NAALADL1 AR SUN5 OR8D1 PA2G4 TBC1D1 EFNA2 LGALS3 SPCS1 TRABD PARP11 ZNF821 YJEFN3 KRT38 MIA USP18 LRTM1 THYN1 GPT SMC2 NLRP1 CYP3A4 LRRC37B SCN2A C8B ZNF764 SLC11A1 LTC4S IDI1 ZACN AVPR2 GPR62 TM4SF5 CGA NPDC1 CEP152 PRSS58 MBD2 TEX13B ZBTB20 COPZ2 PIK3R1 CD93 PPP1R26 KCTD4 RGL4 DCUN1D2 JMJD6 NHERF2 E4F1 MAB21L3 PAPPA UBE2K GARIN4 LANCL1 MAL2 UBE2E3 HNRNPL FLYWCH2 RPL8 PTGDR2 PRLR UPK2 NBPF3 FOXE3 ZSCAN5A TFAP2E RPL3L HSD17B10 FERMT1 CIDEA PPP1R21 ABAT TMEM45A HAAO DGKI PID1 KARS1 OTUB2 PHC2 LRRTM1 PALLD SH2D6 TET3 RMI1 LRRC18 ITGA2B THRA GABRR2 SPX PRSS22 IL6ST TTC36 RHOF LHB DPYSL3 MAT1A VAPB KCNAB1 FAM171A2 TAS2R10 LRRC43 FBXL18 PDE3B DCSTAMP OGA TCEA1 LILRA3 ZBTB17 NNMT KLF16 SLC17A4 DPP10 MGA RPS6KB2 GSDME RAB36 MRPL3 CALCA FASTKD2 TMEM33 EMP2 RHCG MMP16 MC1R MVK MEX3A HSPB6 LECT2 MRPS11 KRIT1 SERP2 EEF1A1 LPAR5 BBX SUPT20H P3H4 LGI1 MYH9 DDX20 TERT CCL21 PARVG MFNG UTP20 ZNF354C SEH1L ELP1 CATSPERG TRIP10 MYO15A S100A11 AACS AURKC ADH6 GPX8 BTG1 RTTN SARDH WDHD1 COL26A1 EIF4EBP1 MACROD2 DIRAS1 RBBP8NL SMARCD3 ANKAR SLBP DYDC1 TRMT1 ADSL JADE1 ZFR USHBP1 VAMP8 MAPK1IP1L CCDC61 POU6F1 CHAT TRPM6 PHIP SCP2D1 FOXN1 SLC22A17 VIRMA ALDH2 COL6A1 RFXANK ZNF777 FAM234A USP33 MKRN1 LAD1 TSKU CENPN BCKDHA SEPSECS TIMM13 POU3F4 MTSS2 PLAUR XRCC2 BRCC3 PGBD3 TH DSC2 NBN NUDT3 LYVE1 IL17C SCAF4 COPB2 CD302 ARHGAP22 ARK2N DTL FSAF1 ZNF19 BRD8 GDI2 NEUROD1 ADAM15 TTLL10 ISG20 TSEN34 ANKS1B ADRA1B ZDHHC8 MCAM USH1G TES NALF1 PRPF3 SFXN1 LAMB2 TMSB10 CCS PEX12 NAA15 GON4L PTCH2 SYNE2 ACSL6 C6orf62 SERPINB13 SLC25A14 SMPDL3A POMT1 CLMB RBMS1 CLK4 COL16A1 DYNC2I2 WIZ ZNF12 RNF126 ARHGAP6 SFI1 SEMA6A TEAD1 IL34 ACHE MBNL1 LSM7 PFKL LGALS9 NLGN4X NCSTN SYT15 SNX5 RPRD1A TPT1 SRSF1 LYG2 IGSF9B IMPG2 WRAP73 ETV3 STX12 HEYL SNRPB2 SYT8 TBL1X KCNQ2 GABBR1 PRX RNF151 TUT4 SPIN4 PMS1 PCOLCE CCL26 ARMC9 EZH2 IFT140 C4orf46 SS18 MMP11 BRD3 DBF4B ANKRD18A TMEM258 BPTF IFNA5 PSORS1C1 MUC6 RALBP1 DIABLO KYAT1 ADAM29 PTPN1 FCGR2C

Column: 41419_2023_5788_MOESM3_ESM.txt--Unnamed_207
Caption: on five independent GBM expression datasets for all the human TFs [33] (Supplementary Table **S2**)  Supplementary Table S2
Genes (626): GDF11 BCCIP RAB32 NAP1L1 GPX8 TUBA1C CAMSAP1 ERI2 PPP1R3E SCFD2 PRPF31 ADGRL2 COTL1 PSTPIP2 TMEM70 ARFGAP2 TMF1 PLD2 LRCH3 NOP56 BUB3 PNISR DDIAS TMUB1 THRA GLYAT NPBWR2 CD83 LIMCH1 ZC3H12B DAZAP2 RNGTT ADNP2 HOXD9 CDC25C TFAP2B PDCD10 FAM32A CCDC120 MORC2 ZFP30 OLFML3 PLEKHA6 CPSF4 SPRYD7 FKTN CHPF2 TNR PAX5 LYZL4 NME4 PCDHB10 PACS1 CYTH3 STX11 GFPT1 MPHOSPH9 HOXB7 ZSWIM8 FBLN2 MCUB KLK1 SFT2D3 ASXL3 RAB38 ZBTB32 PPP1R13L GNAO1 GUCY2F MRPS18C SLC29A4 TM4SF20 EIF4E SLC6A2 ZDHHC24 KIAA0753 ZNF540 C11orf42 EDC3 MRS2 MLN NPPB S1PR4 GFER ZNF467 HLA-DMB ARHGAP25 SCGB2A1 KRT34 MNDA GRK5 ADAMTS10 CUL7 NTN4 NCR2 C4orf17 DNAJC25 TAF15 VSIR SP100 CELSR1 ITGB8 STT3A TRAK2 SRPK1 C1orf54 IQSEC3 ALDH3B2 ACTG2 TNFRSF13B TRDN FAH BPIFA1 PGAP1 NAE1 CCDC107 COX10 TANK GNMT KDM4A COL26A1 BIRC2 NUCB1 PATZ1 VIL1 GRAP2 ACAD10 RNF186 RFX7 ZNFX1 LHX3 PBK ZNF649 FUBP3 SHISA2 SEC23B POLA1 TFF2 SNAPC4 PTGER1 SLC6A13 PER3 WIPF2 MAPT SCMH1 ZNF112 S100PBP TRHR RBMS1 NUP153 POLE2 RPS27L PPP2R5E EPRS1 ZNF493 FANK1 FOXA2 STC1 IGSF6 AS3MT H1-1 SPACA4 EXOSC2 TDP2 SPATA6 SGTA ZC3H14 ZNF566 HCK TRIM3 FAM114A1 CCL24 NEMP1 LOXL4 FAM131B NAA15 CSN2 CATSPERB SENP3 DOT1L RCE1 FTCD RBM4 JPH2 TMX4 AIDA KCNK10 PELI3 NABP2 BRD7 SENP7 CYP2C9 PSMG3 TEX28 SH3GL1 MTF2 TMEM176A ITGA2B PTCD3 SNRPG SNRNP25 KMT2E PCNP LY6G5C GCM1 RBM3 FRMD1 PCCB ZKSCAN7 PHF20 ZNF497 RRN3 TIMM8B SYT7 ZNF576 PTGS1 PVALB COQ5 PRPF40A MXD1 JUND MINK1 DCP1B ZNF516 ZC2HC1B POU2F3 TTLL10 SORBS1 TAF1D CSMD2 CD58 ESR1 USH1C YBX2 SPATA31E1 SHFL CADM2 PTPN4 GABBR1 DOK2 HSPD1 PTPN21 KLC1 TRAM1 MAOB CLASP2 DERL2 CCL13 STK24 MBD4 GIGYF2 GARIN5B TNS4 UBE2O CISH EFR3A MISP LAS1L LGALS3BP ARMH3 GFRA4 ZNF512B FBXL20 CXCR5 EPN1 GPR161 HOXB3 KANK2 WRAP73 CPLANE2 ERGIC2 SAMD4A ZSWIM3 MOS KRR1 KLF12 MYOZ1 ESRRB ANKHD1 SH3BGRL2 ALOX5 SPIRE1 KRABD2 INTS11 CRYGC RARA ACAA2 FKBP11 LTO1 SCHIP1 SIGLEC9 GCK SPCS3 RNASE6 CREB3L2 MAPK7 PUM2 FATE1 CHCHD3 DIP2C GDI2 TGFA RERE DLG1 MAN1A2 NLRP4 BCL11A PCDHA5 KCND2 UBXN7 MEOX2 SCAMP5 PODNL1 HDAC1 ZZZ3 RGS16 VPS4A CLCF1 SNX30 CDC42SE2 ZNF426 CEP70 TMBIM6 MC3R VEGFD DPPA5 MMP3 ZNF23 NOC2L LHX5 CCNB2 MCM2 TRMT2A SPATA16 CACNG7 LCMT1 GPR173 OGFOD3 BCL2A1 MRPL42 ADGRG3 STK25 GNB2 ANKH NCR1 GDNF CATSPER3 DPH5 AHDC1 SETX CHMP1B UBL4A TRIM5 PRRC1 HCFC1R1 SIGLEC5 NAGK LSM14B BTNL3 NKAIN1 MYO15A MT1HL1 XPO6 ZFAND2A CCNT2 EXOSC6 PAFAH2 PSORS1C2 PTK6 PDCD4 UPP1 NAT8 VPS33B AKT1S1 FAM117B CDHR5 PROM1 INTS2 MIGA1 TWF1 GTSF1L FOXK2 MRPS23 EEF1D UPF1 SIX5 RBM34 LHB CSNK1E RUFY2 NAP1L4 ZNF684 TMEM222 ST3GAL2 TBCCD1 SOAT1 POLR3F ZNF521 TUBB2A DGKD TAF13 EPS8L3 SLC25A18 BRWD1 FOXI1 CNPPD1 TGS1 G0S2 ACIN1 NFRKB POT1 TRIM27 INSL3 EFNA4 ADM2 C5orf46 LYG2 TMEM41B CACNG4 NECAP1 BLK RAB37 CCDC63 RALYL GUCD1 CTSG TFPI2 FGF10 TMX1 TSC1 CYP3A43 HNRNPUL2 KLC3 PPP1CA DCAF7 COPZ1 SLC22A16 ZNF562 CHRM2 ZPBP BTAF1 SRSF1 C1orf162 KCTD17 LCK POLD4 ECSIT YY1 TCEAL1 NOP14 RFTN2 ZNF665 NRSN1 BPIFB6 CHD9 ZNF600 PSMD4 CYGB ABCB6 RXFP3 TEX11 LPAR2 ZNF629 MYO5C CA12 TINCR PI4K2B MED14 C1orf56 SARNP KCNAB3 MTERF4 TUBA4B ANKIB1 THBS1 TGFBRAP1 CLIC5 DHRS3 NTRK1 METTL25B ABCF1 NR1I2 INSL6 SYNM NENF TUT4 SARDH PTCD2 NMRK2 GATA5 POLR2D SNTA1 GJC2 DLC1 C19orf47 MYORG SLC22A7 CAMK2G LILRA1 SH2B1 PKN3 KCNC2 SPMAP2 ASPNAT CDH7 CNPY4 TAOK3 BBS2 IL17RB TPPP3 PSMB9 ATP9A TNFAIP8 UTF1 ENHO STK11 GAST AKR1C4 CSH1 TRAF2 RHOF PPARA SEC14L4 HACD4 PDXP UBXN11 SLC49A3 BNIP1 RSBN1 RAX2 NOX1 CCNL2 CEP162 MIS12 ZNF85 FOXB1 MTUS2 CIAO1 SACK1D NOG PRX ST14 PNLIPRP3 ATOH1 PRM1 HOXA11 PTGER3 RBSN RPS7 AMER2 SPMIP6 FOXP3 KDM5B HTR3A EPM2AIP1 SRSF6 IGFALS KRT33B SOX12 DENND2A SGK3 GPR158 LOXL1 ITPR1 PTPRH ZFC3H1 MAP4 MTERF3 DOCK10 RIBC2 PHF20L1 TTYH2 AMN1 TAPT1 MUC5B FERMT1 NTAQ1 CD1B ENO3 KCNE4 PSD4 TMEM92 GFI1 VIP TOM1L2 HNRNPDL CLK2 SBK1 SH2B2 KIZ SPATA12 CSH2 CRYBB3 CSRNP3 BTN2A1 SLC6A5 PCDHGA10 MFF HK2 OTUD7A RRAS INPP5J PNN HIP1 PHKB APPL1 OR10C1 KLK11 WRN HIC1 ITPRID2 ZFHX2 ZNF652 CADPS GATA1 PAXBP1 ZNF326 GPR32 AMOTL2 PERP SHROOM1 SLC7A7 NCR3 RHOV BLTP1 MAP1A

Column: 41419_2023_5788_MOESM3_ESM.txt--Unnamed_208
Caption: on five independent GBM expression datasets for all the human TFs [33] (Supplementary Table **S2**)  Supplementary Table S2
Genes (620): ARHGAP4 CLK2 ZIC1 PLEKHG3 LYL1 TMEM204 NCR1 CD177 SLC41A3 CHCHD5 ARHGEF16 PSMA7 BUB3 P2RX6 NKG7 CC2D1A BRINP3 FZR1 SPARC MAP3K10 TMEM176A PPP2R1A C6orf52 TUBB1 NUMA1 ADAMTS15 MORC3 SFTPB PCOLCE MBD1 CHST9 TMEM100 MMP25 CLEC2B ELK4 CFAP20 CIMAP1D USP4 GJB3 MED29 P3H3 ZC3H18 TMEM168 FKBP15 THRB RGS1 MYH13 HES7 KCNT1 ATAT1 ADNP HAND2 PLCE1 HLA-DPA1 B4GALT5 RGL2 LPCAT3 EIF3E LILRA5 RNF185 SERPINB1 KRT10 MYO1A ORMDL1 PANX1 PCED1B RNFT2 AHDC1 OR10H2 P2RY13 BDKRB2 CLCN1 MLLT10 ZNF496 ZNF100 ANG ERP44 RPS6KA4 MLLT11 ST7L LRRC4B TRIO IDI1 NTSR1 FAM171A1 GNRH2 TRUB2 FUT7 CACNA2D3 TMEFF1 AUTS2 NPC1L1 ING4 RCC2 ADA2 TRIAP1 TSPAN9 THBS4 SLX4 ZNF85 ZER1 SH3BGR CRH SOX13 NOTUM SRPK1 BLOC1S6 CAMK1D LRP1B TMEM207 ADAD2 SRSF3 LIME1 EIPR1 DYDC1 SMCHD1 KCNC4 CIZ1 PJA1 CUL9 YES1 RPL12 TNS1 DOCK11 DEDD2 TMEM35A NCR2 RGL1 PRPF31 TMEM95 HACL1 MUSK DPEP2 SHBG KLF9 YTHDF3 CLDN3 FER ROR2 KLK5 IRGC PLAA BNC2 KMT2A PSMD11 POLR2J PXN PDGFB APOA1 TONSL ADAM20 TBX5 ZSCAN12 FASTKD2 KCNV2 LSM14A PPP4R2 BMP10 TRIM37 BTN2A1 KRT9 SLC6A15 TBC1D21 KANSL2 HDLBP TMT1B ZNF318 MSR1 CHD9 RECQL4 DCUN1D4 PDLIM7 FAP CA6 KLK2 PRDM11 MED14 ZNF710 MTERF4 PRB1 CKM SMC5 MGAT3 ZC4H2 RANBP17 CNOT8 TMEM70 CAPN7 GLT1D1 LAS1L MFAP2 MACROH2A2 TTC21A TNS2 AFG2B SPP1 METTL26 PITX3 ARMCX3 ZNF263 HAPLN1 TIMM44 CCNL1 TNFRSF13B PRRC2C CMTM6 CCKAR CIB2 LALBA POLR2C MBP RGS16 PCBP2 ZNF442 TAF8 MYO1F EFCAB5 MPL THAP2 ATG2A EPN3 PDZD8 HNRNPA1 PABPC4 CELF3 DMPK OXT PCYT1B AMN1 KRABD4 FOXN1 C17orf100 SLC5A5 MYH14 GPR162 VARS1 TAOK2 YPEL3 AFP PFKP ODAD4 HOOK3 ZNF514 AGPAT2 SPMIP5 RXRB DPYS AQP11 PPP4R3B CD59 MLLT1 AAR2 HSPA6 KCTD4 APOBEC3G SET RNF24 MT1G PURG BCLAF1 BIRC3 ADGRG3 COL11A2 SLC67A1 PCDHB9 FNBP4 TULP1 TMEM53 SAXO5 PMEL ARHGAP42 IGFALS VSNL1 MED24 PSAP RSPO2 CRISP1 FAM117B SLC25A19 SERF2 SERPINA6 NUP160 DXO PRPF6 MSH6 GH2 ROBO1 EXOC5 RASA1 MAPK15 SH3GLB2 TJP3 FKBP7 RBM11 FJX1 PRKAG1 FOXA2 SPATA12 RBM43 PBXIP1 USP22 CDH2 CALHM2 MBD3L1 CCNH DDR1 SPEN ZNF529 SPAM1 DNAJC8 HELZ2 TBL1Y ZCCHC24 SLC43A1 EVA1B YY1AP1 TOMM70 PYCR3 ZNRF4 CLDN1 ORC6 HTR7 MKRN3 TMEM60 IGFBP2 MPPED1 CPE PEX3 RBBP8NL SNRNP200 AURKC TMEM79 BCL2L1 INTS5 GPBAR1 UBE2U RBM4B ARHGEF9 PPP1CC DMTF1 PMS1 PLS1 CRACD TMEM128 RAN POU2AF2 CD79A CCNP LRRC43 CST6 FCHSD2 PWWP2B TP73 SMIM11 GPLD1 CDK2AP1 PLPP1 RHOV SGO1 GABRA3 PSAT1 STK38 C1orf116 ZMYM2 PAFAH1B3 FHL3 RAB12 GABRA2 MUC12 JAK3 SHANK1 EPHA1 BLTP2 EGLN1 STMN1 MED25 GPR50 LILRB4 BORCS6 RTN3 MTO1 KCNH1 ATP11C NOD1 PLK3 UPF2 THAP12 COL4A3 INSM2 ALKBH6 ZNF430 FGF16 LTN1 ZNF296 RCBTB1 TMPRSS4 SDR39U1 FUT2 NCOA3 RASA3 FAM20A FNDC7 RBMX PCDHGA11 ALK MROH2B GLI3 SH2D3A MRPS35 MTCL2 TMEM131L BICDL1 SGSH ALDH1L2 DUSP1 STX4 ZNF649 RAB29 SYNGR1 TUBB TMED5 PODXL2 EDA PGBD3 MYF6 KIRREL2 ZMYM1 GABRB3 KCND3 MCM7 RPS6KA5 NOS3 GUCY2C PHETA1 BLOC1S1 RHOC PLEKHF2 NMI RBM39 S100A13 SLA2 DNASE2 ZIC3 CASP6 ZFAND1 C3orf70 ZBTB3 TRIM2 NPVF FLG RPS8 NAAA CDK9 DYRK3 IFT52 GP2 WNT5B MMUT RHOG DAZAP2 HK2 ACADVL PHF20L1 CENPV CLN3 SUMF2 WDR20 HAO2 ZMPSTE24 ZNF620 CDCA7L THOC2 TRPC4AP NUFIP1 PRG2 MEPCE PHF14 PRTFDC1 RSL1D1 ANKRD17 AGPAT5 SMARCB1 LRRC15 F11R MEX3A CD300A GNL3L KLC4 ARAF ZNF280D ALB RBM14 USP24 ZNF292 DNAJB9 KHK GDPD3 NUTM1 DCSTAMP AHSP GFRA3 HDAC6 HHATL SEC61G ANKRD55 HSD11B2 LEPROT ALMS1 PLEC BRD10 MEP1B FUT1 OSGEPL1 PKP3 LAMTOR1 DAPK3 NKAIN4 CDKN2A ARFGAP1 ODF4 ACTR6 IL17C LTBP4 DOP1A ZBTB49 RNF121 SEC22B AURKAIP1 CUL7 HOXD9 NRXN3 MYL4 MAPK8IP2 PARVG MECR HRH3 ZKSCAN5 SAP130 ASGR2 NRL TAF4 DCAF16 ZC3H11A ZNF335 PTPRCAP KRT75 C1GALT1 TSC1 ZNF286A ZNF614 GRIK3 SPMAP2 HSD3B1 DMAC2L RAPSN VSTM2A ZNF343 RIOK3 EIF3H TADA2A KIF21B MOS PFN1 OGDH STK36 CHRM5 PROX1 ABO GPX1 TDP1 DDX54 TMEM200A ZNF395 HTN3 RHOXF2B PLXNB2 CNTFR PTH FNDC11 CBARP CPNE7 PPP6C RNF213 RSF1 POLL ESR2 EEF2 LONP1 FADD CEP350 CHD7 CYP27B1 KIF23 HRH1 ATP5F1B CD300LB GDF2 MAPK14 TSC22D1 NOP56 NFIA PCM1 HMX1 NLRP2 SLC8B1 CHIC2 KCNB2 DUSP26 C20orf204 ZZEF1 LRRC8E EPN1 ZNF354A ZNF771 MESP2 APBA3 GUCA2B SCAF4 ZNF34 RASGEF1C
